Paper: PMC10618794
Gene lists read by software from the paper's tables and supplementary files (Rummagene). Names were converted to human gene symbols, whatever the organism studied; row order is not kept.

Column: main.nxml--Gene_symbol
Caption: downregulated genes and 7 upregulated by taking the intersection of the FRGs and DEGs (**Table 1**)  List of FRGs-DEGsANGPTL7PTGS2ATF3DUOX2ZFP36CDO1GDF15JUNCDKN1AGABARAPL1SCDCXCL2MAPK8DDIT4DPP4DUSP1ZEB1SLC2A3CBSAKR1C1VEGFASLC3A2ARNTLNNMTBNIP3AKR1C2PLIN2ATMALOX5CAPGCYBBNCF2RRM2SLC2A6
Genes (34): AKR1C1 AKR1C2 ALOX5 ANGPTL7 ATF3 ATM BMAL1 BNIP3 CAPG CBS CDKN1A CDO1 CXCL2 CYBB DDIT4 DPP4 DUOX2 DUSP1 GABARAPL1 GDF15 JUN MAPK8 NCF2 NNMT PLIN2 PTGS2 RRM2 SCD SLC2A3 SLC2A6 SLC3A2 VEGFA ZEB1 ZFP36
